Paper: PMC6934839
Source: Rummagene, which extracts columns of genes from supplementary tables. Genes are given as human symbols even where the study used another organism, and not in the table's order.

Column: 41598_2019_56277_MOESM3_ESM.xlsx-GSK126_UP-Supplementary_Table_2_List_of_genes_significantly_upregulated_by_GSK126_treatment
Caption: Supplementary Table 2
Genes (730): A1CF, A2M, ABCA1, ABCB1, ABLIM3, ACKR3, ACSL1, ACSL4, ACSS3, ADAM19, ADAM22, ADAM23, ADAMTS1, ADAMTS12, ADAMTS16, ADAMTS9, ADAMTSL4, ADD3, ADGRL3, ADRB2, AGT, AHCYL2, AK5, ALKAL1, ALOX5, ALOX5AP, ALX4, AMOT, AMPD3, AMPH, AMTN, ANK2, ANKRD22, ANKRD29, ANKRD6, ANO3, ANPEP, ANXA10, APLN, APOE, APOL1, AQP9, ARAP2, ARHGAP20, ARHGAP31, ARHGEF4, ARID5B, ARK2C, ARSI, ASIC2, ATRNL1, AZIN2, B3GNT5, B4GALNT3, BAIAP2, BARX1, BCAT1, BCHE, BEAN1, BEGAIN, BEX2, BEX4, BHLHE41, BMF, BMI1, BMP2, BNC2, BRINP1, C1R, C1S, C1orf21, C1orf226, C20orf141, C2CD4A, C2CD4B, C3orf80, C8orf48, CA13, CA2, CACHD1, CACNA2D3, CACNB2, CADPS2, CALB2, CALHM5, CAMK4, CATSPER1, CBLB, CCBE1, CCDC181, CCDC71L, CCK, CCN4, CD1D, CD74, CDH11, CDH12, CDH23, CDH4, CDH6, CDIP1, CDK14, CDK18, CDK5R2, CDS1, CDYL2, CEACAM7, CEND1, CFI, CFTR, CGB8, CH25H, CHL1, CHN2, CHRDL2, CHRFAM7A, CHRM3, CHRNA7, CHRNA9, CHST1, CHST2, CHST6, CHSY3, CIITA, CISH, CLEC4E, CLMP, CLSTN2, CMPK2, CNIH3, CNR1, CNRIP1, COL11A1, COL12A1, COL13A1, COL14A1, COL1A1, COL4A1, COL5A1, COL6A1, COL6A2, COL8A1, CORO2B, COXFA4L3, CPA4, CPE, CPEB1, CPM, CPQ, CPVL, CRABP2, CRACD, CREG2, CRISP3, CRISPLD1, CRISPLD2, CRLF1, CRTAC1, CSDC2, CSF2, CTHRC1, CTSB, CTTNBP2, CXCL1, CXCL10, CXCL6, CXCR4, CYP1A1, CYP39A1, CYRIA, CYS1, CYTIP, DAB2, DACT1, DCLK1, DDIT4L, DENND2B, DEPP1, DHRS2, DIRAS1, DLC1, DMBT1, DNER, DOCK3, DOCK8, DPP4, DPYSL3, DPYSL5, DRD1, DSC3, DSE, DSEL, DTX1, ECM1, EDIL3, EFEMP1, EFHD1, EFNB2, EGF, EIF4E3, ELOVL4, ENOX1, ENPP4, ENTREP2, EPAS1, EPHA5, EPHB2, EVA1A, EVI2B, F2RL1, F5, FAM110B, FAM117A, FAM221A, FAR2, FBLN2, FBN1, FBN2, FBXO32, FCMR, FDCSP, FEZ1, FHIP1A, FHOD3, FIBCD1, FIBIN, FLNC, FLRT2, FN1, FNDC4, FOXC2, FOXS1, FRMD5, FSTL1, FSTL4, FYN, G0S2, GAB1, GABRA5, GABRQ, GAL, GALNT18, GALNT6, GALNT9, GATA2, GBGT1, GBP1, GCNT1, GDF6, GFRA2, GGT5, GIMAP2, GJA5, GLCCI1, GLI3, GLIPR1, GLIPR2, GMPR, GNB4, GNG2, GNG4, GOLGA7B, GPAM, GPC6, GPNMB, GPR137C, GPR141, GPR176, GPR27, GREB1, GREB1L, GREM1, GRID1, GSC, GUCY1A1, GUCY1A2, GUCY1B1, GXYLT2, H3C12, HAPLN3, HDAC9, HECA, HEG1, HERC5, HEY1, HIVEP2, HIVEP3, HK2, HLA-B, HMCN1, HMSD, HOXD10, HOXD11, HS3ST3B1, HSD11B1, HSD17B14, HSD17B2, HSPB8, HTR3A, HTRA3, ICA1, ID4, IFI16, IFI27, IFI44, IFI44L, IFI6, IFITM1, IGDCC4, IGFBP7, IGFL2, IGFL3, IGFN1, IL11, IL12A, IL31RA, IL33, IL4I1, IL6, IL7R, INHBA, INSIG1, INSYN2B, INTS6L, IQGAP2, IRAK3, ISLR, ITGA1, ITGA4, ITGA5, ITGAX, ITGB3, ITIH5, ITM2A, JAM3, JAZF1, JCAD, JPH1, JPH3, KCNE4, KCNG1, KCNG3, KCNH1, KCNJ16, KCNJ2, KCNJ6, KCNJ8, KCNMA1, KCNMB4, KCNQ5, KCTD12, KHDRBS3, KIAA1549L, KIF5C, KLF11, KLHL13, KLHL24, KRT16, L1CAM, LAMA1, LAMA2, LAMA3, LAMA4, LAMC3, LBP, LCP1, LGR5, LHFPL6, LIN7A, LINGO1, LINGO2, LIPG, LMX1B, LOC728392, LOXL2, LRATD1, LRCH2, LRRC3, LRRC4B, LSAMP, LTBP2, LUM, LYPD6, LYPD6B, LZTS1, MAF, MAFB, MAL2, MAN1A1, MANSC4, MAP2, MAP6, MAPK8IP2, MARCHF4, MARK1, MCC, MCOLN3, MCTP1, MDGA1, MECOM, METRNL, MFSD2A, MME, MMP1, MMP16, MMP2, MOCS1, MOXD1, MPP1, MPP7, MX1, MYO1D, MYOCD, NAMPT, NAP1L2, NATD1, NAV1, NCAM1, NCF2, NCR3LG1, NDNF, NEFL, NFE2, NFE2L3, NFKBIZ, NHS, NHSL2, NIBAN1, NID1, NID2, NIPAL1, NIPAL4, NKAIN4, NKD1, NKX6-1, NMU, NMUR2, NNMT, NOG, NOS1, NOTUM, NPBWR1, NPC1, NPC2, NPL, NPNT, NPR1, NPTX1, NPTXR, NPY1R, NR3C2, NRIP3, NRN1, NRXN3, NTNG2, NUDT11, OASL, OGDHL, OLR1, OSBPL6, OTUD1, OXCT1, P4HA3, PAG1, PAK3, PALMD, PAM, PAPLN, PARP8, PAX6, PCBP3, PCDH1, PCDH7, PCOLCE2, PCP4, PCSK1, PDP1, PDZD4, PDZK1IP1, PEAR1, PGBD5, PGCKA1, PHOSPHO1, PID1, PIEZO2, PITPNM3, PITX2, PKIA, PKIB, PLA1A, PLAG1, PLAU, PLEKHG1, PLEKHO2, PLPP4, PLXDC2, PMEPA1, PNLIPRP3, PNPLA3, POPDC1, POPDC3, POSTN, POU6F1, PPARGC1A, PPM1L, PPP1R14C, PPP2R2B, PRDM1, PRDM13, PRDM6, PRG4, PRKAR2B, PRR5L, PRRX1, PRSS12, PRSS35, PRUNE2, PTGER2, PTGES, PTPRD, PTPRE, PTPRR, PTX3, QRFPR, RAB39B, RADX, RAMP2, RAPGEF4, RASA3, RASGRF2, RASGRP1, RASL11A, RBP1, REEP1, REPS2, RFTN1, RHCG, RIMS4, RNF125, RNF128, RNF150, RNF182, RNF212, ROBO1, ROR2, ROS1, RPS6KA5, RRAD, RRAGD, RSAD2, RTN1, RUNX2, S100A8, S100A9, S1PR1, SAA1, SAA2, SAMD9L, SATB1, SBSN, SBSPON, SCD, SCG2, SCIN, SDC2, SDK1, SELENOP, SELL, SEMA3E, SEPTIN4, SERPINB11, SERPINB3, SERPINB4, SERPINB8, SERPINE1, SERPINE2, SERTAD4, SESN3, SFRP1, SFRP5, SHANK1, SHC2, SHISAL1, SHROOM2, SKAP1, SLAIN1, SLC12A8, SLC14A1, SLC16A2, SLC16A6, SLC16A9, SLC17A7, SLC1A1, SLC1A3, SLC22A15, SLC2A12, SLC4A3, SLC6A15, SLC6A17, SLC7A2, SLC7A8, SLC8A1, SLC9A9, SLCO2B1, SLIT2, SLIT3, SLITRK2, SNAI1, SNAI2, SNAP91, SNCA, SNCAIP, SNX10, SOBP, SOCS2, SOD2, SORCS2, SOX18, SPARC, SPHK1, SPINK1, SPINK6, SPOCD1, SPOCK1, SPOCK3, SPRED3, SPTSSB, SRPX, SSPN, ST6GALNAC3, STARD4, STC1, STC2, STK26, STK32A, STK33, STMN3, STON2, STRIP2, STX3, STXBP6, STYK1, SUCNR1, SULT1C2, SUSD4, SUSD5, SYK, SYNC, SYNDIG1, SYPL2, SYT14, SYTL5, TDO2, TENM3, TEX15, TGFBI, TGM2, THY1, TIMP2, TINCR, TIPE3, TLL1, TLR4, TLX2, TMEM117, TMEM158, TMEM171, TMEM215, TMEM233, TMEM255A, TMEM74B, TMEM86A, TMEM98, TMOD1, TMOD2, TMSB15A, TMTC1, TNC, TNFAIP3, TNFAIP6, TNFRSF19, TNFRSF9, TNIK, TNIP3, TRABD2A, TRABD2B, TRHDE, TRIB2, TRIM2, TRIM36, TRPA1, TRPS1, TSC22D3, TSPAN12, TSPAN18, TSPAN2, TSPAN7, TSPAN8, TTPA, TUBB2B, TWIST1, TYMP, TYRP1, UAP1L1, UGT1A1, UGT8, ULBP2, UST, VANGL2, VCAM1, VDR, VGF, VNN2, VWA5A, WASF3, WIPF3, WLS, WNT5A, WNT5B, XYLT1, ZDBF2, ZEB2, ZFP92, ZNF365, ZNF385D, ZNF468, ZNF503, ZNF516, ZNF697, ZNF853

Column: 41598_2019_56277_MOESM2_ESM.xlsx-ONECUT2_UP-Supplementary_Table_1_List_of_genes_upregulated_and_downregulated_by_ONECUT2_overexpression_A549-ONECUT2_versus_ΔDBD
Caption: ONECUT2 using A549-ONECUT2 and A549-ONECUT2(ΔDBD) cells. By RNA-Seq, we identified 667 genes upregulated and 6**1**  Supplementary Table 1
Genes (575): A1CF, ABHD2, ABLIM2, ABLIM3, ACE2, ACKR3, ACSL5, ADAM19, ADAMTS1, ADAMTS6, ADGRV1, ADTRP, AGT, AKAP3, ALAS2, ALDH1A3, AMBN, AMOT, ANGPT2, ANK3, ANKRD44, ANKS4B, ANO1, ANO4, ANTXR2, APBA1, APCDD1, APCS, AREG, ARHGAP25, ARHGAP36, ARHGEF6, ARL14, ARMCX1, ASB5, ASIC2, ATP2B2, ATRNL1, AVIL, BCAT1, BEND5, BHLHE41, BTC, C11orf91, C11orf96, C12orf56, C12orf75, C1orf226, C5orf46, C8G, C8orf34, C8orf48, CA2, CACNA1C, CACNA1G, CACNA2D3, CADM3, CALB2, CALCB, CAMK4, CAPN13, CARD11, CATSPER1, CAVIN3, CBFB, CBLN1, CCDC3, CCDC50, CCN2, CCND1, CCR6, CD180, CD200R1, CD22, CD28, CD36, CD6, CD69, CD70, CDH10, CDH11, CDH17, CDH6, CDHR1, CDK14, CDYL2, CEACAM6, CEACAM7, CELA3A, CEMIP, CEND1, CER1, CFAP44, CGA, CGB7, CGB8, CH25H, CHST2, CHST8, CIDEC, CITED1, CLSTN2, CLTRN, CLVS1, CNR1, CNTN2, COL11A1, COL13A1, COL14A1, COL3A1, COL4A1, COL5A3, COL6A1, COPZ2, CORO2B, CPA4, CPB2, CRACD, CREB3L1, CREB3L3, CREB5, CRLF2, CRP, CSAG1, CST1, CST2, CST4, CUX2, CXCL8, CXCR4, CYP19A1, CYP1A1, CYSLTR1, DAAM1, DACT1, DDC, DES, DHRS2, DHRS7C, DIRAS2, DKK2, DKK4, DLC1, DLK1, DMBT1, DMRTA1, DNER, DNM3, DOK5, DPF1, DPF3, DRGX, DSEL, DYRK2, ECM1, EEA1, EEPD1, EFNB2, EGF, EGR2, ELOVL2, EML6, EMX2, ENTREP1, EPHA7, EPS8L3, EREG, ESYT3, F13B, F2RL2, FABP6, FAM133A, FAM135B, FAM13C, FAM163A, FAM222A, FAM43A, FAM9C, FBXL13, FCRLA, FGF14, FGF18, FGF5, FLG, FLI1, FLRT2, FOSL1, FOXC2, FOXG1, FOXL1, FOXO1, FOXP1, FRMD4A, FRMD6, FRRS1, FST, GABBR2, GAD1, GAL, GALNT14, GALNT5, GALR2, GCNT4, GEM, GFRA2, GIMAP4, GJA10, GJB1, GJB3, GLI3, GLUD2, GNAZ, GPC3, GPR137C, GPR176, GPR50, GPR75, GPX3, GRB10, GRIK4, GRIP2, GRP, GUCY1B1, HABP2, HBEGF, HEY1, HHLA2, HIVEP3, HK2, HMGA2, HMX3, HNF4A, HOXC11, HS3ST3B1, HSD17B2, HSPA6, HYAL1, ID2, IFI27, IFI44, IGFBP5, IL15RA, IL1RAPL1, IL2RG, INSYN2A, INSYN2B, IRF6, IRX2, ISLR2, ITGA11, ITGA8, ITGAX, ITGB6, ITIH1, ITIH2, ITIH5, ITM2A, JAG1, JCAD, JPH4, JUN, KANK4, KCND1, KCNK13, KCNK2, KCNK9, KCNN3, KCNQ3, KHDRBS3, KIF26B, KISS1R, KL, KLF2, KLHL41, KLK10, KRT12, KRT16, KRTAP3-2, LAIR1, LAMA4, LAMC2, LANCL3, LAYN, LDLRAD4, LGI2, LHFPL6, LHX6, LILRA3, LILRB2, LINGO1, LOXL4, LRAT, LRATD1, LRFN2, LRP8, LYPD1, LYZ, MACF1, MAF, MAFA, MAL2, MAN1C1, MAOB, MAP2K6, MAP3K5, MAPT, MARCHF3, MARCHF4, MATN2, MBOAT4, MDGA1, MECOM, MEDAG, MFAP2, MITF, MMP1, MMP10, MMP12, MMP16, MN1, MPHOSPH10, MRO, MSX1, MUC13, MXRA8, MYCN, MYEOV, MYH15, MYL2, MYO1D, MYO1G, MYOM1, NAT8, NAV2, NCF2, NCKAP5, NDNF, NEB, NEFL, NEFM, NEGR1, NHERF1, NIBAN1, NID1, NID2, NIPAL1, NOG, NOS1AP, NOSTRIN, NOTUM, NPAS1, NPR1, NR0B1, NRAP, NRIP3, NRXN2, NT5E, NTSR1, OCIAD2, OGDHL, OSBP2, OSBPL10, OSBPL6, P2RX7, P2RY1, PAEP, PALMD, PARM1, PAX2, PCDH1, PCSK5, PDCL3, PDE1C, PDE5A, PDGFC, PDGFRA, PDLIM7, PDX1, PDYN, PGBD5, PHLDA2, PIK3AP1, PIPOX, PITPNM3, PLAAT1, PLAT, PLEK2, PLEKHA5, PLEKHG5, PLIN1, PLPPR4, PLXNA4, PMFBP1, POU2F3, POU3F2, PPP2R2B, PRAMEF4, PRDM16, PRKAR2B, PROM1, PROX1, PRR5L, PRRX1, PRSS12, PRSS33, PTGFR, PTN, PTPRB, RAI2, RALA, RAMP2, RAPGEF4, RASEF, RASGRF2, RASGRP2, RASSF5, RASSF8, RBP1, RDH5, REEP1, RFPL4A, RGS2, RGS4, RGS5, RGS6, RGS7, RGS9, RIMBP2, RNF125, RNF152, RNF182, RPS17, RPS6KA2, RTN4RL1, RXRG, S100A1, S100A13, S100A16, S100A2, SARDH, SCG2, SCGN, SDC2, SDK1, SEMA5A, SEMA7A, SEPTIN4, SERPINA1, SERPINB3, SERPINB4, SERPINB7, SERPINB8, SERPINE2, SEZ6, SFMBT2, SH2B3, SH3GL3, SH3RF2, SH3RF3, SHC2, SHC3, SHC4, SHISA8, SIDT1, SLC14A1, SLC16A12, SLC17A4, SLC1A1, SLC20A1, SLC22A17, SLC2A12, SLC2A9, SLC30A10, SLC5A7, SLCO1B1, SLIT1, SNCG, SOBP, SOCS1, SOD3, SORCS2, SORCS3, SOX21, SOX8, SPEG, SPICE1, SPNS2, SPOCK1, SPP1, SPRR3, SST, SSTR2, SSTR5, ST3GAL1, ST8SIA1, STARD13, STC1, STC2, STEAP1B, STK32A, STMN2, STON2, STRIP2, STUM, STX7, SUCNR1, SULF2, SUSD4, SUSD5, SYBU, SYCP2, SYN1, SYNE1, SYNE3, SYT13, SYT9, TACR1, TBX21, TCHH, TFF3, TGFA, TIAM1, TIAM2, TIMP1, TIMP3, TIPE3, TLN2, TM4SF5, TMCC3, TMEM100, TMEM132B, TMEM158, TMEM171, TMEM178A, TMEM212, TMEM255A, TMEM35A, TMEM86A, TMOD1, TMT1A, TMT1B, TNC, TNFAIP6, TNFRSF11A, TNFRSF11B, TNFRSF12A, TNFRSF25, TNIP3, TNS1, TOX, TPSG1, TRHDE, TRIM9, TSPAN11, TSPAN18, TSPAN8, TTR, TUBAL3, UGT1A4, UGT2B11, ULBP2, UNC5A, UTS2, UTS2B, VAT1L, VTN, WASF3, WNT4, WNT7A, XKRX, ZBED2, ZDHHC21, ZNF365, ZNF385D, ZNF704

Column: 41598_2019_56277_MOESM2_ESM.xlsx-ONECUT2_DOWN-Gene_Symbol
Caption: ONECUT2 using A549-ONECUT2 and A549-ONECUT2(ΔDBD) cells. By RNA-Seq, we identified 667 genes upregulated and 6**1**  Supplementary Table 1
Genes (516): ABCA12, ACOX2, ACSM3, ADAM22, ADAMTS10, ADAMTS15, ADAMTS9, ADCY5, ADGRB2, ADGRL2, ADH1C, ADH6, ADRA1D, AGMO, AHSG, AK8, AKR1B15, ALDH1A1, ALDOC, ALX1, ALX4, ANG, ANXA10, ANXA8L1, AOX1, APOD, APOH, APOL1, AQP3, AQP7, ARHGAP24, ARHGAP4, ARHGAP44, ARMC12, ARMH1, ARSG, ASS1, ATP10A, ATP8B4, AZU1, B3GALT5, B3GNT7, B4GALNT3, BAIAP3, BCAS1, BCL2A1, BICDL1, BIRC7, BMP5, BMPER, BTBD16, C1QTNF6, C1R, C1S, C1orf115, C2orf15, C3, C4BPA, C5, C5AR1, C9orf152, CA11, CA12, CA8, CA9, CABCOCO1, CACNA1D, CAVIN2, CCDC184, CCDC33, CCDC40, CCL2, CCL26, CCN5, CCR7, CD14, CD38, CD40, CDC42EP5, CDH1, CDH16, CDH3, CDKL2, CEACAM1, CEACAM5, CEBPD, CELF5, CFAP53, CFAP90, CFB, CFD, CFH, CFI, CHGB, CHP1, CIMAP1B, CIMAP3, CIMIP2C, CLDN16, COL21A1, COL26A1, COL4A3, COL4A4, COX6B2, COXFA4L3, CP, CPLX2, CPN1, CPNE4, CPS1, CRIP3, CSDC2, CSTA, CXCL2, CXCL3, CXCL5, CXXC4, CYGB, CYP1B1, CYP24A1, DCAF5, DDIT4L, DEFB1, DEGS2, DENND1C, DENND2D, DEPTOR, DIO2, DIRAS3, DKK1, DLL4, DLX4, DNAAF11, DNAI7, DNAJC12, DOC2B, DPEP1, DRC10, DRC12, DRC7, DRD1, EBF4, EDAR, EDN2, EFEMP1, EFHD1, EFNA1, EFNA3, EHF, ELANE, ELF3, ELOVL3, EMID1, ENOX1, ENPEP, ENTPD2, EPCAM, EPHB6, EPHX1, EVA1C, FAAH2, FAM110C, FBXO15, FBXO2, FCMR, FGA, FGB, FGG, FGL1, FLVCR2, FMNL1, FOXA1, FOXA3, FOXQ1, FSTL1, FXYD2, FXYD6, FZD2, G0S2, GABRA5, GABRB3, GAL3ST2, GALNT6, GASK1B, GCHFR, GGT5, GJB2, GLI1, GLP2R, GPCPD1, GPR20, GPR37, GPRC5A, GPRC5B, GPRIN2, GRB7, GREM2, GRHL3, GSTO2, GXYLT2, HACD4, HAP1, HBE1, HCST, HHIPL2, HILPDA, HLA-DMA, HLA-DMB, HMGCLL1, HOOK1, HPD, HPX, HRH2, HSD17B6, HSPA2, HUNK, IFITM10, IGFBP3, IGFBP7, IGFL4, IGSF11, IL6, IMMP2L, INHBB, INSL3, INSL4, ISYNA1, ITGA4, ITGB2, ITGBL1, JAK3, JAM3, JCHAIN, JPH2, KCNJ16, KCNJ2, KCNK3, KCNK5, KCNT2, KCNV1, KCTD19, KIF12, KIRREL2, KLHDC7A, KLHDC9, KLRG2, KRT4, L1CAM, L3MBTL1, LANCL1, LBP, LCN2, LGALS9B, LGALS9C, LGR6, LGSN, LHX1, LIMA1, LOC728392, LOX, LPCAT2, LRATD2, LRG1, LRRC23, LRRIQ1, LTB, LXN, LYRM9, MAP2, MAP3K8, MATN3, MB, MEIOC, MGAM, MGAT5B, MIA2, MLXIPL, MMP24, MMP7, MORN3, MT1F, MTUS1, MUC1, MUC5AC, MUC5B, MYCBPAP, MYPN, MZB1, N4BP2L1, NALCN, NCMAP, NCOA7, NFATC2, NFE2, NHLRC4, NKAIN4, NKD1, NOTCH3, NOVA1, NPHS1, NPR3, NPTX1, NPY4R, NR4A1, NR5A2, NRG2, NTRK3, NTS, NUPR1, NXN, NYAP1, OLFML2A, OLR1, OPRL1, OSCAR, P4HA3, PADI2, PADI3, PAIP2B, PAPPA, PAQR7, PARD3B, PCED1B, PCSK6, PDE8B, PDGFRL, PDLIM5, PDZK1IP1, PIANP, PIP, PIP5KL1, PJVK, PKD1L2, PKDCC, PKIB, PLA1A, PLA2G4A, PLAAT4, PLCE1, PLCH1, PLCXD3, PLD5, PLEKHH2, PMEL, PNMA2, POU2AF3, PPP1R14D, PPP1R16B, PREX1, PRKCG, PRR15, PRR15L, PRR29, PRSS16, PRTN3, PTGES, PTGS2, PTP4A3, PXDN, QPRT, RAB33A, RAB37, RAB6B, RARRES1, RASD2, RASSF10, RASSF9, RBM20, RBP4, RCOR2, RDH10, REEP6, REPS2, RERG, RFTN1, RGCC, RHBDL3, RHCG, RHOV, RIMS3, RIMS4, RIPK4, RLN2, RNASE4, RNF43, ROBO1, ROPN1L, RRAD, RSPH1, RSPO3, RTN4RL2, S100A9, S100P, SAA1, SACK1A, SACK1E, SALL2, SAT1, SBK2, SBK3, SCARA5, SCIN, SCNN1A, SEC16B, SELENBP1, SEMA3F, SEMA4G, SEMA6B, SERPINA3, SERPINA5, SERPINA6, SERPINF1, SERPINF2, SFRP4, SGPP2, SH3BP2, SHISAL1, SIRPB1, SLAIN1, SLC11A1, SLC12A5, SLC16A4, SLC16A6, SLC23A1, SLC26A9, SLC27A2, SLC29A4, SLC44A3, SLC45A1, SLC45A4, SLC46A3, SLC51B, SLC52A3, SLC6A15, SLC7A2, SLC7A7, SLC8A1, SLC9A9, SLFN5, SLITRK6, SLPI, SMPDL3B, SNCA, SNORC, SOD2, SPDEF, SPINK6, SPINT1, SPOCD1, SPON2, SPTLC3, ST6GALNAC2, ST8SIA4, STAG3, STAT4, STEAP1, STEAP2, SULT1C2, SULT2B1, SUSD2, SVEP1, SVOPL, SYNGR3, SYNGR4, TBX4, TC2N, TCIM, TENM3, TF, TFPI, TGFB2, TGFBR3, THRB, THSD7A, TINCR, TJP3, TLX2, TM4SF20, TMC6, TMEM139, TMEM144, TMEM178B, TMEM229B, TMEM37, TMEM59L, TMEM61, TMEM74B, TNFSF10, TNNC1, TNS3, TP63, TPD52L1, TPPP3, TRAPPC6A, TSGA10, TSPAN2, TXNIP, TYMP, UBE2L6, UGT1A7, UPK1A, UPK2, UPK3B, VAV1, VAV3, VCAM1, VSX1, VWA5A, VWA5B2, VWDE, WNT5A, YBX2, ZMAT4, ZMYND12, ZNF396, ZSCAN18
